Source: Rummagene, which extracts columns of genes from supplementary tables. Genes are given as human symbols even where the study used another organism, and not in the table's order.

Genes (82): AKAP12, AKT1S1, ALB, ALCAM, APOC1, ARSA, ASAH1, BASP1, BCL2L1, CAPG, CARM1, CASP8, CAVIN1, CD82, CDH1, CDKN1B, CLDN1, CLU, CRIP1, CTSF, CYGB, DPYSL2, DSG2, DTYMK, EGFR, EIF4EBP1, FABP4, FHIT, FHL1, FKBP5, FN1, GJB1, GPX3, GSTM3, H2AZ1, HK2, HRG, HTATIP2, IGFBP7, IREB2, KCTD12, KDM3B, KRT18, LAMTOR5, LCN2, LHPP, LMNA, LTF, MAPKAPK2, MIEN1, MYH11, MYH9, NFIA, NFKB1, NUDT21, PDIA6, PHLDA1, PKM, PRPF31, PSIP1, PTPN12, RAB22A, RHOC, RRBP1, S100A10, S100A11, S100A6, S100A8, SCARB1, SLC27A5, SNRPB, SQSTM1, STAG2, STAT1, TAGLN, TAGLN2, TBL1X, TFRC, TGFBI, THBS1, TTN, ZYX
Column: 41419_2025_7940_MOESM10_ESM.xlsx-Sheet1-Unnamed_2

Paper: PMC12370981
